Paper: PMC10912144
Gene lists read by software from the paper's tables and supplementary files (Rummagene). Names were converted to human gene symbols, whatever the organism studied; row order is not kept.

Column: 12640_2024_Article_696.nxml-Table_1-Gene
Genes (5): SLC1A3, SLC1A6, SLC1A7, SLC1A2, SLC1A1
